Paper: PMC6411202
Gene lists read by software from the paper's tables and supplementary files (Rummagene). Names were converted to human gene symbols, whatever the organism studied; row order is not kept.

Column: ppat.1007628.s013.xlsx-S4_Table-Official_symbol
Caption: beads (Fig 5A). The purified eluates were analyzed by MS. Several nucleoproteins, shown in **S4 Table**  NDRG1-interacting nucleoproteins identified in TAP-MS.(XLSX)  Click here for additional data file
Genes (38): HSP90B1, H3-3B, HSPBAP1, CEP57L1, MYSM1, NAP1L1, SMARCAD1, NUDC, DNAJA2, SMC4, DNAJB12, XRCC5, IKZF1, CHD5, H3C15, DDB1, NPM1, RUVBL1, CHD4, HSPA6, PCNA, HSP90AA1, DNAJA1, HAUS5, DAXX, TELO2, BRD4, H2BC26, TRIP13, HSP90AB1, MMS19, RAD54L, AURKA, CHD3, BRD3, H3-3A, PCNT, HSPA8
